Paper: PMC4735062
Gene lists read by software from the paper's tables and supplementary files (Rummagene). Names were converted to human gene symbols, whatever the organism studied; row order is not kept.

Column: cti201540a.nxml--Molecule
Caption: DCs purified from skin biopsies were tested for binding to the mAb panel (**Table 4**)  Binding of mAb from HLDA10 panel to skin-derived DC populationsCLEC2DTrem-2CLEC4ATIM-1Flt-3CLEC4DTIM-3CLEC5ACLEC5CCLEC7AFPRL1CLEC8A
Genes (9): CLEC2D, CLEC4A, CLEC4D, CLEC5A, CLEC7A, FPR2, HAVCR1, KLRF1, OLR1
